Paper: PMC12581649
Source: Rummagene, which extracts columns of genes from supplementary tables. Genes are given as human symbols even where the study used another organism, and not in the table's order.

Column: mmc1.pdf-0-Unnamed_2; mmc2.pdf-12-Unnamed_2
Genes (13): KREMEN1 SPATA33 NPDC1 APC2 EXD3 BCAR1 RDX MCTP1 WDR59 SPTAN1 ATG7 SDCCAG8 DIS3L2
